Paper: PMC6497471
Gene lists read by software from the paper's tables and supplementary files (Rummagene). Names were converted to human gene symbols, whatever the organism studied; row order is not kept.

Column: cmar-11-2605.nxml--Gene_Symbol
Caption: HLA-DQB1, ITGB8, ANLN, and LRRN1 in the two DEG lists were selected as candidates (**Table 3**)  Overlapping genes in the Daping and TCGA DEG listsGeneFC(3 y vs 1 y)SFTPBSFTPDSFTA1PHLA-DQB1ATP13A4ITGB8ANLNLRRN1
Genes (7): LRRN1, ATP13A4, ITGB8, HLA-DQB1, SFTPB, SFTPD, ANLN
